Paper: PMC3637148
Gene lists read by software from the paper's tables and supplementary files (Rummagene). Names were converted to human gene symbols, whatever the organism studied; row order is not kept.

Column: 1471-2164-14-179-S10.xls-OvCa_sPCC-Table_S9-1_sPCC_analysis_of_agonistic_and_antagonistic_miRNAs_as_shown_in_Figure_8A-OvCa; 1471-2164-14-179-S9.xls-OvCa_sPCC-Table_S9-1_sPCC_analysis_of_agonistic_and_antagonistic_miRNAs_as_shown_in_Figure_5A-OvCa
Caption: a two-dimensional unsupervised hierarchical cluster analysis according to the similarities of sPCCs (Additional file **10**)  Additional file 10: Table S9sPCC analysis of agonistic and antagonistic miRNAs as shown in Figure 5A-OvCa  Click here for file
Genes (227): ABCG2, ADNP, ADSS2, AKR1B1, ANKMY2, ARL3, ATF5, ATF7IP, ATM, ATP2A2, ATXN10, BCL2L11, BCL7C, BCOR, BMP2, BNC2, BOP1, CAD, CAMK2N1, CBX3, CCDC6, CCNE1, CCP110, CDC20, CDKN2A, CDKN2C, CENPF, CHD7, CHST7, CKS1B, CLCN2, CRABP2, CRELD2, CSF3, CSPG5, CSTB, CXCL14, DBI, DBP, DDB2, DKC1, DLST, DPY19L1, DZIP1, E2F3, EBNA1BP2, EMP1, ENO2, ENPP2, EPB41L4A, EPB41L4B, EPHA2, EPS8, ETV1, ETV4, EXOSC5, FABP5, FAF1, FANCA, FBXO28, FBXW7, FCHSD2, FGF14, FGF9, FKBP4, FLI1, FMR1, FOXF2, FOXM1, GCNT3, GINS1, GJA1, GLRB, GLS2, GNL3, GPM6B, GPRC5B, H1-10, H2AC17, H2AX, H2BC12, H2BC17, HDGF, HIF1A, HPCA, HSPA8, HSPBAP1, ID1, ID3, IL11RA, ILF2, JPT1, KCNH2, KCTD15, KRT83, LGALS1, LMO3, LSM4, MAP4K1, MAP7, MAT2A, MCM2, MCM4, MCM7, MEIS2, MEST, MMP11, MMP23B, MPP2, MRPL15, MRPL42, MSH2, MTIF2, MTSS1, MYBL2, MYCL, MYNN, NCAPD2, NEFL, NEMF, NR2F1, NRIP3, NSG1, NUDC, NUP153, OSBPL10, PAX2, PCM1, PCNA, PDGFB, PER1, PFKFB3, PIK3R3, PIM1, PLCL2, PLPP3, POGK, POLD1, POLR2H, PPIG, PRKDC, PRP4K, PSME2, PTBP2, PTK7, PTMA, PUS1, PXMP2, QTRT2, RAB15, RAD21, RBBP4, RECQL4, RETREG1, RGL2, RIPPLY3, RNF125, RNF31, RPA3, RPIA, RRAGD, RRAS, RRM2, RUNX3, SAC3D1, SALL1, SATB2, SCAMP1, SCD, SERPINE1, SFMBT1, SLC1A1, SLC20A1, SLC2A1, SLC39A6, SLC6A15, SLC9A5, SLCO3A1, SNRPB, SNRPC, SNRPE, SNRPF, SOX12, SOX4, SP3, SRI, SRPK1, SSB, SSBP3, STARD13, STXBP1, TAF11, TARBP1, TBC1D9, TBCC, TBX2, TCF7, TDG, TEAD4, TENT5A, TFAP2C, TGIF2, TIMM8A, TMEM158, TMPO, TNC, TNF, TNFRSF21, TOPBP1, TXN, U2SURP, UBE2S, UCHL1, UCK2, UNG, USP36, UXT, WDR12, WRAP73, XYLT2, YBX2, YTHDF2, ZNF184, ZNF195, ZNF239, ZNF8, ZPR1

Column: 1471-2164-14-179-S10.xls-GBM_sPCC-Table_S9-3_sPCC_analysis_of_agonistic_and_antagonistic_miRNAs_as_shown_in_Figure_8A-GBM; 1471-2164-14-179-S10.xls-GBM_sPCC_ranked-Table_S9-4_sPCC_analysis_of_agonistic_and_antagonistic_miRNAs_as_shown_in_Figure_8A-GBM_ranked_according_to_Delta_average_sPCC_antagonists_agonists; 1471-2164-14-179-S9.xls-GBM_sPCC-Table_S9-3_sPCC_analysis_of_agonistic_and_antagonistic_miRNAs_as_shown_in_Figure_5A-GBM; 1471-2164-14-179-S9.xls-GBM_sPCC_ranked-Table_S9-4_sPCC_analysis_of_agonistic_and_antagonistic_miRNAs_as_shown_in_Figure_5A-GBM_ranked_according_to_Delta_average_sPCC_antagonists_agonists
Genes (446): ABCA1, ABCE1, ACACA, ACADM, ADCYAP1, ADD3, ADGRB2, ADNP, ADSL, AHCY, AK2, AKT1, AMPD2, ANAPC10, ANGPT2, ANKMY2, ANP32B, AP1S1, ARF3, ARF6, ARHGAP11A, ARL3, ASCL1, ATAD2, ATF5, ATF7IP, ATM, ATP2A2, ATRNL1, ATXN10, AUH, B3GALT2, B4GALT6, BACH1, BAX, BCAT1, BCL11B, BCL7C, BIRC5, BLNK, BMP2, BRCA2, BUB1B, CA10, CAD, CALB2, CALM2, CALM3, CAMK2N1, CAMKK2, CAST, CBX3, CCDC6, CCKBR, CCNA2, CCNB1, CCND2, CCNE2, CCNO, CCP110, CCT6A, CD2, CDC20, CDC25C, CDK2, CDK4, CDK5R1, CDKN2A, CDKN2C, CEBPA, CEBPZ, CENPF, CEP57, CHD4, CHD7, CHST1, CHST11, CHST7, CITED1, CKS1B, CKS2, CLN3, CNNM1, COMT, CRABP2, CRY1, CTIF, CTSC, DBF4, DBI, DBP, DDOST, DDX18, DDX5, DHODH, DKC1, DNAJC1, DNMT1, DPP8, DPY19L1, DTL, DVL3, EEF1A2, EGFL7, EGR3, EIF4A1, EMG1, EMP1, EN1, ENO2, ENPP2, EPS8, ERBIN, ERCC6L, ETHE1, ETV1, EXOSC8, EZH2, FABP5, FANCC, FANCG, FASN, FBL, FBXO5, FBXW7, FGF14, FGF9, FKBP10, FKBP11, FKBP5, FLI1, FLT3, FMO4, FNTA, FOXM1, G3BP1, GABRA1, GABRB3, GADD45B, GART, GINS1, GIT1, GLRB, GLS2, GMNN, GNAI3, GNAL, GPD1L, GPR65, GRIN2B, GRM4, H1-10, H2AC17, H2AZ2, H2BC12, H3-3A, H3-3B, HAT1, HEY1, HIF1A, HLA-DMA, HMGB2, HMGN1, HMGN2, HNRNPA2B1, HOMER1, HOXA7, HOXA9, HOXB7, HOXC10, HOXC4, HPCA, HPCAL4, HSPBAP1, HSPE1, HSPH1, HTR2C, ID1, ID3, IFRD2, ILF2, ILF3, ING3, INHBB, INSM1, IQGAP2, IRF9, ITGB3BP, IVNS1ABP, JADE2, JPT1, KIF20A, KLF5, KPNB1, LAMB1, LAP3, LEF1, LIN7B, LMNB2, LRIG1, LRP5, LRP8, LSM7, MAN2A2, MAP7, MAT2A, MCM2, MCM3, MCM5, MCM6, MCM7, MEF2C, MELK, MEOX2, MEST, METTL1, MGAT2, MICAL2, MICU1, MNT, MPP2, MPP3, MRAS, MRPL40, MRPL42, MSH5, MSH6, MTHFD1, MTHFD2, MXD3, MYBL2, MYC, MYNN, NASP, NBN, NCAPD2, NCBP1, NCKIPSD, NECTIN1, NEFL, NEUROD2, NEUROD6, NMNAT2, NOLC1, NONO, NOTCH1, NR1D1, NR4A3, NRAS, NRIP3, NSF, NSMF, NUP153, NUP62, NUTF2, ODC1, OGN, ORC1, P3H4, PAICS, PAX2, PCBP2, PCLAF, PCNA, PCSK1, PEBP1, PEG10, PFKFB3, PFN1, PHB1, PHC1, PHF10, PHF2, PIM1, PIN1, PINK1, PLCD1, PLCL2, PLXND1, PNMA1, POLD1, POLD2, POLD3, POLE2, POU3F2, PPM1D, PPP4C, PRDX4, PRKACB, PRKAG2, PRKCG, PRKDC, PRMT5, PRP4K, PSMA2, PSME2, PTBP1, PTGES2, PTGS1, PTK7, PTPRN, PXMP2, QTRT1, QTRT2, RAB15, RAB26, RAD51, RAF1, RB1CC1, RBBP4, RBMX, REPS2, RETREG1, RFC2, RFC4, RFC5, RGL2, RGS14, RIOX2, RNF128, RPA1, RPA3, RPIA, RPL10, RPL18, RPL5, RPS16, RPS19, RPS2, RPS5, RPS6KA2, RPS6KA5, RRM2, RUNX3, SALL1, SATB2, SCAMP1, SCD, SCN8A, SEC61A1, SEMA6A, SERBP1, SGCD, SHC3, SIPA1, SIX1, SLC12A5, SLC16A1, SLC1A1, SLC25A12, SLC27A3, SLC39A6, SLC6A15, SLCO3A1, SMC4, SNAP25, SNCAIP, SNRPA, SNRPB, SNRPC, SNRPD3, SNRPE, SNRPF, SNRPG, SNX5, SOAT1, SORD, SOX12, SOX4, SP3, SPAG9, SPC25, SPG21, SPI1, SREK1, SRI, SRSF1, SRSF6, SSBP1, SSBP3, SSRP1, SSX2IP, STAG1, STAG2, STARD13, STAT3, STMN1, STXBP1, SYNCRIP, SYT5, TAF11, TARS1, TBC1D9, TBX2, TCF3, TDG, TEAD4, TENT5A, TGFB2, TGIF2, TIAM1, TIMP3, TLCD3A, TMEM106C, TMEM43, TMPO, TNC, TNFAIP3, TNFRSF21, TOP1, TOP2A, TP53, TPPP, TRIM28, TRIM44, TRIM8, TSPAN5, TSR1, TYMS, TYRO3, TYRP1, UBE2B, UBE2C, UCHL1, UGT8, UMPS, UNG, USP1, UXT, VDAC1, VGF, WDR12, WDR3, WEE1, WRAP73, YBX3, YTHDF2, ZCCHC8, ZFP36L1, ZHX2, ZNF195, ZNF22, ZNF24, ZNF532, ZPR1, ZWINT

Column: 1471-2164-14-179-S10.xls-KIRC_sPCC-Table_S9-5_sPCC_analysis_of_agonistic_and_antagonistic_miRNAs_as_shown_in_Figure_8A-KIRC; 1471-2164-14-179-S9.xls-KIRC_sPCC-Table_S9-5_sPCC_analysis_of_agonistic_and_antagonistic_miRNAs_as_shown_in_Figure_5A-KIRC
Genes (548): ABCA1, ABCG2, ABTB2, ACACA, ACADM, ACSL1, ACTN3, ACY1, ADAMTS19, ADAMTS2, ADCY3, ADD3, ADSS2, AK3, ALDH1A2, ALDH5A1, ALDH6A1, ANGPT2, AP4M1, APLN, APOC3, AQP7, ARHGAP11A, ARHGAP6, ARHGAP8, ARL3, ARRB2, ASCL1, ATAD2, ATAD3B, ATE1, ATF5, ATP1B3, ATRNL1, ATXN10, AUH, AURKA, AURKB, AVPR1B, B3GALT2, B4GALT6, BACH2, BAG1, BAG4, BAX, BCAT1, BCL11B, BCL9L, BDKRB2, BIRC5, BLNK, BMP2, BMP2K, BOP1, BRCA2, BRMS1L, BUB1B, CA10, CACNA1G, CALB2, CALU, CAMK2N1, CATSPER2, CCDC86, CCNA2, CCNB1, CCND1, CCND2, CCNE1, CCNE2, CCNO, CD151, CD2, CD3E, CD83, CDC14A, CDC20, CDC25A, CDC25C, CDC6, CDCA7, CDK5R1, CDKN1C, CDKN2A, CDKN2C, CDT1, CEBPA, CENPF, CEP78, CGGBP1, CGREF1, CHAF1A, CHST1, CHST11, CHST2, CIBAR1, CITED1, CLSPN, CMPK2, CPEB4, CPNE5, CRELD2, CRYAB, CSK, CSMD3, CSPG5, CTIF, CTNND2, CYP2D6, CYP51A1, DAZL, DBF4, DBP, DDAH1, DDB2, DEPDC1, DEPDC1B, DLGAP4, DLL4, DLST, DLX1, DMTF1, DNA2, DNAJC1, DNAJC11, DNAJC5G, DPCD, DPP8, DRAP1, DTL, DZIP1, E2F1, E2F7, EBI3, EEF1A2, EGFL7, EGR3, EIF4A1, EIF4E, ELAVL3, ELAVL4, ELOVL6, EML6, EN1, ENO1, ENO2, ENPP1, ENPP2, ENPP6, EPB41, EPB41L3, EPB41L4B, ERCC6L, ETFA, ETV4, EXOSC5, EXOSC7, EZH2, FABP5, FAM171A1, FAM181B, FANCA, FANCG, FBL, FBXO21, FBXO3, FERMT1, FGF14, FGF20, FGF9, FGFR3, FHOD1, FKBP10, FKBP11, FKBP4, FLI1, FLT3, FMO4, FMR1, FOXD3, FOXF2, FOXJ3, FOXM1, FOXQ1, FZD1, FZD6, GAPDH, GCH1, GCNT3, GCSH, GFI1, GIT1, GJA1, GLRB, GLS2, GMNN, GPC3, GPD1L, GPM6B, GPR17, GPR65, GPRC5B, GPRC5C, GRIA4, GRM4, GSPT1, H2AC12, H2AC17, H2AX, H2BC12, H2BC17, H3C1, HACE1, HCN3, HCST, HEY1, HIF1A, HLA-DMA, HMGCS2, HOMER1, HOXA11, HOXA7, HOXA9, HOXB5, HOXB7, HOXB9, HOXC11, HOXD10, HPCA, HPCAL4, HS3ST3B1, HSF4, HSPA8, HSPH1, ID3, IDUA, IKBKE, IL17RB, IL4I1, IL7R, IMMT, INHBB, INO80C, INSIG2, INSR, IPO13, IQGAP2, IRS4, IRX2, IRX3, ITM2C, JPH1, KBTBD7, KCNH4, KCNN4, KCNQ5, KCNS2, KCTD15, KCTD6, KDM4B, KIF20A, KISS1R, KIT, KLF5, LAG3, LDHA, LEF1, LEMD2, LGALS1, LMO3, LPXN, LRP1, LRP4, LRPPRC, LRRC2, LYAR, LYPD6, LZIC, MAP4K1, MAZ, MCM2, MCM5, MCM7, MDN1, MEF2C, MEIS2, MELK, MEOX2, MEST, MFHAS1, MICAL2, MMP11, MND1, MPP2, MRPL15, MRPL35, MSH5, MTHFD2, MUSK, MXD3, MYB, MYBL2, MYC, MYCT1, MYH10, NACA, NASP, NCKIPSD, NDUFS1, NEFL, NELL2, NEMF, NETO2, NEUROD1, NEUROD2, NEUROG3, NFATC4, NKX2-8, NLGN3, NME1, NMNAT1, NMNAT2, NOP2, NOTCH1, NPHS1, NPM1, NR1D1, NR2E1, NR4A3, NR6A1, NRK, NSG1, NUP62, ODC1, OGG1, OGN, OPRD1, ORC1, OSM, P3H4, PABPC1, PAQR4, PCDH10, PCLAF, PDGFB, PDP2, PDZRN4, PEBP1, PFKFB3, PFN1, PHB1, PIK3CD, PITX3, PKMYT1, PKN3, PLAG1, PLCD1, PLCL2, PLK4, PLXNC1, PLXND1, PODN, POLD1, POLE2, POLL, PPARGC1B, PPIL1, PPM1A, PPP1R9B, PPP2R2B, PRDX3, PRDX4, PRKACB, PRKCG, PRKCH, PRKDC, PRPS2, PRR3, PSME3, PTCH1, PTF1A, PTGR3, PTK7, PTPRN, PUS1, PXMP2, PYCR1, QTRT1, RAB15, RAD51, RAF1, RAMP2, RARB, RBM24, RCC1, RCN1, RDH13, RECQL4, RFC2, RFC4, RFX4, RGS14, RHEBL1, RIOX2, RNF125, RPL10, RPL13, RPL18, RPL19, RPL27A, RPL3, RPL6, RPL9, RPLP2, RPS16, RPS18, RPS19, RPS2, RPS20, RPS5, RRAGD, RRAS, RRM2, RTBDN, RTN4R, RTN4RL2, RUMY1, RUNX2, RUNX3, SALL1, SBK1, SCD, SCNN1A, SCRT2, SDC1, SDHB, SEMA6A, SEPHS2, SERPINE1, SERPINF1, SFXN2, SGCD, SH3BGR, SHANK3, SHC1, SHC3, SHMT1, SHROOM1, SIPA1, SIX1, SLC12A4, SLC12A5, SLC16A1, SLC16A6, SLC25A12, SLC25A4, SLC25A5, SLC27A3, SLC2A1, SLC39A14, SLC43A1, SLC49A4, SLC6A1, SLC9A5, SMARCA1, SMIM43, SNAP25, SNCAIP, SNRNP70, SNRPA, SOBP, SORD, SOX10, SOX4, SPC25, SPHK2, SPI1, SPIB, SPTB, SREBF1, SRM, SRPK1, SSX2IP, STK10, STK4, STX11, SUCLG2, SYNGR1, SYNGR4, SYNM, SYT12, SYT3, SYT5, SYT6, SYT7, TAF1D, TBC1D9, TBX6, TCERG1, TCF4, TCF7, TCOF1, TEAD4, TENM1, TERT, TFAP2C, TFAP4, THOP1, TK1, TLCD1, TLCD3A, TLE4, TMEM200B, TNC, TNF, TNFAIP3, TOP2A, TRAF2, TRIB1, TRIM46, TRIM7, TRIM8, TSPAN1, TYMS, TYRO3, TYRP1, UBE2C, UCHL1, UCK2, UGT8, UNC119, UQCRH, USP13, USP2, WEE1, WNT1, WNT5A, YBX2, YBX3, ZBTB10, ZDHHC14, ZDHHC23, ZHX2, ZNF384, ZNF524, ZNF532, ZNF70, ZNRF2

Column: 1471-2164-14-179-S11.xls-Sheet1-Unnamed_1
Caption: B. Lists of genes used for these analyses can be found in Additional file **11**  Additional file 11: Table S10Lists of genes that positively correlale with the agonists and antagonists in three cancers  Click here for file
Genes (122): ABCG2, ADNP, AKR1B1, ANKMY2, ARL3, ATF5, ATF7IP, ATXN10, BCL2L11, BCOR, BMP2, CAD, CBX3, CCNE1, CCP110, CDC20, CENPF, CHD7, CKS1B, CLCN2, CSPG5, DPY19L1, DZIP1, E2F3, EBNA1BP2, ENO2, FABP5, FANCA, FBXO28, FGF9, FKBP4, FOXM1, GINS1, GLS2, GPM6B, H1-10, H2AX, H2BC17, HDGF, HSPBAP1, ID1, ID3, IL11RA, ILF2, KCNH2, KCTD15, LMO3, LSM4, MAP4K1, MCM2, MCM4, MCM7, MEST, MPP2, MRPL42, MSH2, MTIF2, MYBL2, MYCL, NCAPD2, NEFL, NR2F1, NRIP3, NSG1, NUDC, NUP153, PAX2, PCM1, PCNA, PLPP3, POGK, POLD1, POLR2H, PPIG, PRKDC, PRP4K, PTBP2, PTK7, PTMA, PXMP2, QTRT2, RBBP4, RETREG1, RGL2, RIPPLY3, RPA3, RPIA, RRM2, SALL1, SFMBT1, SLC20A1, SLC39A6, SLC6A15, SLC9A5, SNRPB, SNRPC, SNRPE, SNRPF, SOX12, SOX4, SP3, SRPK1, SSB, SSBP3, TAF11, TARBP1, TBCC, TBX2, TDG, TGIF2, TMPO, TOPBP1, U2SURP, UBE2S, UCHL1, UCK2, UNG, WDR12, WRAP73, YBX2, YTHDF2, ZNF184

Column: 1471-2164-14-179-S11.xls-Sheet1-Unnamed_2
Genes (263): ABCE1, ACACA, ACADM, ADCYAP1, ADD3, ADGRB2, ADNP, ADSL, ANP32B, ARHGAP11A, ARL3, ASCL1, ATAD2, ATF7IP, ATP2A2, ATRNL1, ATXN10, B3GALT2, B4GALT6, BCL11B, BIRC5, BMP2, BRCA2, BUB1B, CA10, CAD, CALB2, CALM3, CAMKK2, CBX3, CCKBR, CCNA2, CCNB1, CCND2, CCNE2, CCP110, CCT6A, CDC20, CDC25C, CDK2, CDK4, CDK5R1, CDKN2A, CDKN2C, CEBPZ, CENPF, CEP57, CHD4, CHD7, CKS1B, CKS2, CNNM1, CRY1, CTIF, DBF4, DDX18, DDX5, DKC1, DNMT1, DTL, DVL3, EEF1A2, EN1, ERCC6L, ETV1, EXOSC8, EZH2, FANCC, FANCG, FASN, FBL, FBXO5, FBXW7, FGF9, FOXM1, GABRA1, GABRB3, GART, GINS1, GIT1, GLRB, GMNN, GNAI3, GNAL, GRIN2B, GRM4, H1-10, H2AC17, H2AZ2, H3-3A, H3-3B, HEY1, HMGB2, HMGN1, HMGN2, HNRNPA2B1, HOXA7, HOXA9, HOXC10, HOXC4, HPCA, HPCAL4, HSPBAP1, ID3, ILF2, ILF3, ING3, INSM1, ITGB3BP, IVNS1ABP, JPT1, KIF20A, KPNB1, LIN7B, LMNB2, LRIG1, LRP5, LRP8, LSM7, MAN2A2, MAT2A, MCM2, MCM3, MCM5, MCM6, MCM7, MELK, METTL1, MICU1, MNT, MPP2, MPP3, MRPL42, MSH5, MSH6, MTHFD1, MTHFD2, MXD3, MYBL2, MYNN, NASP, NBN, NCAPD2, NCBP1, NCKIPSD, NECTIN1, NEFL, NEUROD2, NEUROD6, NMNAT2, NOLC1, NONO, NOTCH1, NSF, NSMF, NUP153, NUP62, NUTF2, ODC1, ORC1, PAICS, PCBP2, PCLAF, PCNA, PEG10, PHC1, PHF2, PIN1, PLCD1, PLCL2, PNMA1, POLD1, POLD2, POLD3, POLE2, PPM1D, PPP4C, PRKACB, PRKDC, PRMT5, PRP4K, PTBP1, PTGES2, PXMP2, RAB15, RAB26, RAD51, RAF1, RB1CC1, RBBP4, RBMX, REPS2, RFC2, RFC4, RFC5, RGL2, RPA1, RPA3, RPIA, RPL5, RPS2, RPS6KA5, RRM2, SCAMP1, SEMA6A, SERBP1, SHC3, SIX1, SLC12A5, SLC1A1, SLC39A6, SMC4, SNAP25, SNCAIP, SNRPA, SNRPB, SNRPC, SNRPD3, SNRPE, SNRPF, SNRPG, SORD, SOX12, SOX4, SP3, SPAG9, SPC25, SRSF1, SRSF6, SSBP3, SSRP1, STAG1, STAG2, STMN1, STXBP1, SYNCRIP, SYT5, TAF11, TCF3, TDG, TGIF2, TMPO, TOP2A, TPPP, TRIM28, TSR1, TYMS, UBE2C, UCHL1, UGT8, UNG, USP1, VGF, WDR12, WDR3, WRAP73, YTHDF2, ZHX2, ZNF195, ZNF22, ZNF24, ZNF532, ZWINT

Column: 1471-2164-14-179-S11.xls-Sheet1-Unnamed_3
Genes (261): ABCA1, ACACA, ADCY3, ADD3, ADSS2, AP4M1, ARHGAP11A, ARL3, ATAD2, ATE1, ATXN10, AURKA, AURKB, AVPR1B, B3GALT2, BAX, BCL11B, BCL9L, BIRC5, BMP2, BOP1, BRCA2, BUB1B, CACNA1G, CALU, CCDC86, CCNA2, CCNB1, CCND1, CCND2, CCNE1, CCNE2, CD151, CDC20, CDC25A, CDC25C, CDC6, CDCA7, CDK5R1, CDKN2A, CDKN2C, CDT1, CENPF, CGREF1, CHAF1A, CLSPN, CMPK2, CPNE5, CRELD2, CSK, CTNND2, DDAH1, DDB2, DEPDC1, DEPDC1B, DMTF1, DNA2, DNAJC1, DNAJC11, DPCD, DTL, DZIP1, E2F1, E2F7, EBI3, EGR3, EIF4A1, EML6, ENO1, ENO2, EPB41, ERCC6L, ETV4, EXOSC5, EZH2, FABP5, FANCA, FANCG, FBL, FERMT1, FGFR3, FHOD1, FKBP10, FKBP11, FLI1, FLT3, FOXJ3, FOXM1, FZD1, GAPDH, GFI1, GIT1, GJA1, GMNN, GPM6B, GPR65, GPRC5C, H2BC12, H2BC17, HACE1, HCN3, HOMER1, HOXA9, HOXC11, HOXD10, HS3ST3B1, ID3, IKBKE, IL4I1, INO80C, INSIG2, IRX3, ITM2C, KCTD15, KIF20A, KLF5, LDHA, LEMD2, LMO3, LRP1, LRP4, LYAR, LZIC, MAP4K1, MAZ, MCM2, MCM5, MCM7, MDN1, MEF2C, MEIS2, MELK, MEOX2, MEST, MFHAS1, MICAL2, MND1, MPP2, MSH5, MTHFD2, MXD3, MYB, MYBL2, MYC, NACA, NASP, NCKIPSD, NELL2, NEMF, NEUROD2, NFATC4, NKX2-8, NLGN3, NME1, NOP2, NOTCH1, NPHS1, NPM1, NR6A1, NUP62, ODC1, ORC1, OSM, P3H4, PABPC1, PAQR4, PCLAF, PDGFB, PFKFB3, PFN1, PIK3CD, PKMYT1, PKN3, PLK4, PLXND1, POLD1, POLE2, PPARGC1B, PPIL1, PPP1R9B, PRDX3, PRKCG, PRKDC, PRR3, PSME3, PTK7, PUS1, PXMP2, PYCR1, RAD51, RBM24, RCC1, RCN1, RFC2, RFC4, RHEBL1, RNF125, RPL19, RPL27A, RPS16, RPS18, RPS2, RRAS, RRM2, RTBDN, RUMY1, RUNX2, SBK1, SCD, SEMA6A, SHC1, SHC3, SIPA1, SLC16A1, SLC16A6, SLC2A1, SLC9A5, SMARCA1, SMIM43, SNAP25, SNRPA, SOX4, SPC25, SPIB, SRM, SRPK1, SSX2IP, STK10, STK4, STX11, SYNGR4, SYT3, SYT5, TAF1D, TCERG1, TCF4, TCOF1, TEAD4, TENM1, TERT, TFAP4, TK1, TLCD1, TLCD3A, TMEM200B, TNC, TNF, TNFAIP3, TOP2A, TRAF2, TRIM46, TYMS, TYRO3, UBE2C, UCK2, USP13, WEE1, YBX3, ZHX2, ZNF384, ZNF532

Column: 1471-2164-14-179-S11.xls-Sheet1-Unnamed_4
Genes (505): ABCA1, ABCE1, ABCG2, ACACA, ACADM, ADCY3, ADCYAP1, ADD3, ADGRB2, ADNP, ADSL, ADSS2, AKR1B1, ANKMY2, ANP32B, AP4M1, ARHGAP11A, ARL3, ASCL1, ATAD2, ATE1, ATF5, ATF7IP, ATP2A2, ATRNL1, ATXN10, AURKA, AURKB, AVPR1B, B3GALT2, B4GALT6, BAX, BCL11B, BCL2L11, BCL9L, BCOR, BIRC5, BMP2, BOP1, BRCA2, BUB1B, CA10, CACNA1G, CAD, CALB2, CALM3, CALU, CAMKK2, CBX3, CCDC86, CCKBR, CCNA2, CCNB1, CCND1, CCND2, CCNE1, CCNE2, CCP110, CCT6A, CD151, CDC20, CDC25A, CDC25C, CDC6, CDCA7, CDK2, CDK4, CDK5R1, CDKN2A, CDKN2C, CDT1, CEBPZ, CENPF, CEP57, CGREF1, CHAF1A, CHD4, CHD7, CKS1B, CKS2, CLCN2, CLSPN, CMPK2, CNNM1, CPNE5, CRELD2, CRY1, CSK, CSPG5, CTIF, CTNND2, DBF4, DDAH1, DDB2, DDX18, DDX5, DEPDC1, DEPDC1B, DKC1, DMTF1, DNA2, DNAJC1, DNAJC11, DNMT1, DPCD, DPY19L1, DTL, DVL3, DZIP1, E2F1, E2F3, E2F7, EBI3, EBNA1BP2, EEF1A2, EGR3, EIF4A1, EML6, EN1, ENO1, ENO2, EPB41, ERCC6L, ETV1, ETV4, EXOSC5, EXOSC8, EZH2, FABP5, FANCA, FANCC, FANCG, FASN, FBL, FBXO28, FBXO5, FBXW7, FERMT1, FGF9, FGFR3, FHOD1, FKBP10, FKBP11, FKBP4, FLI1, FLT3, FOXJ3, FOXM1, FZD1, GABRA1, GABRB3, GAPDH, GART, GFI1, GINS1, GIT1, GJA1, GLRB, GLS2, GMNN, GNAI3, GNAL, GPM6B, GPR65, GPRC5C, GRIN2B, GRM4, H1-10, H2AC17, H2AX, H2AZ2, H2BC12, H2BC17, H3-3A, H3-3B, HACE1, HCN3, HDGF, HEY1, HMGB2, HMGN1, HMGN2, HNRNPA2B1, HOMER1, HOXA7, HOXA9, HOXC10, HOXC11, HOXC4, HOXD10, HPCA, HPCAL4, HS3ST3B1, HSPBAP1, ID1, ID3, IKBKE, IL11RA, IL4I1, ILF2, ILF3, ING3, INO80C, INSIG2, INSM1, IRX3, ITGB3BP, ITM2C, IVNS1ABP, JPT1, KCNH2, KCTD15, KIF20A, KLF5, KPNB1, LDHA, LEMD2, LIN7B, LMNB2, LMO3, LRIG1, LRP1, LRP4, LRP5, LRP8, LSM4, LSM7, LYAR, LZIC, MAN2A2, MAP4K1, MAT2A, MAZ, MCM2, MCM3, MCM4, MCM5, MCM6, MCM7, MDN1, MEF2C, MEIS2, MELK, MEOX2, MEST, METTL1, MFHAS1, MICAL2, MICU1, MND1, MNT, MPP2, MPP3, MRPL42, MSH2, MSH5, MSH6, MTHFD1, MTHFD2, MTIF2, MXD3, MYB, MYBL2, MYC, MYCL, MYNN, NACA, NASP, NBN, NCAPD2, NCBP1, NCKIPSD, NECTIN1, NEFL, NELL2, NEMF, NEUROD2, NEUROD6, NFATC4, NKX2-8, NLGN3, NME1, NMNAT2, NOLC1, NONO, NOP2, NOTCH1, NPHS1, NPM1, NR2F1, NR6A1, NRIP3, NSF, NSG1, NSMF, NUDC, NUP153, NUP62, NUTF2, ODC1, ORC1, OSM, P3H4, PABPC1, PAICS, PAQR4, PAX2, PCBP2, PCLAF, PCM1, PCNA, PDGFB, PEG10, PFKFB3, PFN1, PHC1, PHF2, PIK3CD, PIN1, PKMYT1, PKN3, PLCD1, PLCL2, PLK4, PLPP3, PLXND1, PNMA1, POGK, POLD1, POLD2, POLD3, POLE2, POLR2H, PPARGC1B, PPIG, PPIL1, PPM1D, PPP1R9B, PPP4C, PRDX3, PRKACB, PRKCG, PRKDC, PRMT5, PRP4K, PRR3, PSME3, PTBP1, PTBP2, PTGES2, PTK7, PTMA, PUS1, PXMP2, PYCR1, QTRT2, RAB15, RAB26, RAD51, RAF1, RB1CC1, RBBP4, RBM24, RBMX, RCC1, RCN1, REPS2, RETREG1, RFC2, RFC4, RFC5, RGL2, RHEBL1, RIPPLY3, RNF125, RPA1, RPA3, RPIA, RPL19, RPL27A, RPL5, RPS16, RPS18, RPS2, RPS6KA5, RRAS, RRM2, RTBDN, RUMY1, RUNX2, SALL1, SBK1, SCAMP1, SCD, SEMA6A, SERBP1, SFMBT1, SHC1, SHC3, SIPA1, SIX1, SLC12A5, SLC16A1, SLC16A6, SLC1A1, SLC20A1, SLC2A1, SLC39A6, SLC6A15, SLC9A5, SMARCA1, SMC4, SMIM43, SNAP25, SNCAIP, SNRPA, SNRPB, SNRPC, SNRPD3, SNRPE, SNRPF, SNRPG, SORD, SOX12, SOX4, SP3, SPAG9, SPC25, SPIB, SRM, SRPK1, SRSF1, SRSF6, SSB, SSBP3, SSRP1, SSX2IP, STAG1, STAG2, STK10, STK4, STMN1, STX11, STXBP1, SYNCRIP, SYNGR4, SYT3, SYT5, TAF11, TAF1D, TARBP1, TBCC, TBX2, TCERG1, TCF3, TCF4, TCOF1, TDG, TEAD4, TENM1, TERT, TFAP4, TGIF2, TK1, TLCD1, TLCD3A, TMEM200B, TMPO, TNC, TNF, TNFAIP3, TOP2A, TOPBP1, TPPP, TRAF2, TRIM28, TRIM46, TSR1, TYMS, TYRO3, U2SURP, UBE2C, UBE2S, UCHL1, UCK2, UGT8, UNG, USP1, USP13, VGF, WDR12, WDR3, WEE1, WRAP73, YBX2, YBX3, YTHDF2, ZHX2, ZNF184, ZNF195, ZNF22, ZNF24, ZNF384, ZNF532, ZWINT

Column: 1471-2164-14-179-S11.xls-Sheet1-Unnamed_6
Genes (53): ATM, BOP1, CAMK2N1, CCDC6, CDKN2C, CHST7, CRABP2, CRELD2, CSTB, CXCL14, DDB2, DKC1, DLST, EMP1, EPB41L4A, EPB41L4B, EPHA2, ETV1, ETV4, FLI1, FMR1, FOXF2, GJA1, HIF1A, JPT1, LGALS1, MMP11, MRPL15, MTSS1, OSBPL10, PDGFB, PFKFB3, PIK3R3, PSME2, RAD21, RECQL4, RNF125, RRAS, RUNX3, SCD, SERPINE1, SLCO3A1, STARD13, STXBP1, TENT5A, TFAP2C, TMEM158, TNC, TNF, TNFRSF21, TXN, UXT, XYLT2

Column: 1471-2164-14-179-S11.xls-Sheet1-Unnamed_7
Genes (116): ABCA1, AHCY, AK2, AMPD2, ANAPC10, ANGPT2, AP1S1, ARF6, AUH, BACH1, BAX, BCAT1, BCL7C, BLNK, CAMK2N1, CAST, CCDC6, CCNO, CD2, CEBPA, CHST1, CHST11, CHST7, CITED1, COMT, CRABP2, CTSC, DBI, DDOST, DNAJC1, DPP8, DPY19L1, EGR3, EMG1, EMP1, EPS8, ERBIN, ETHE1, FABP5, FKBP10, FKBP11, FKBP5, FLI1, FLT3, FMO4, GADD45B, GPR65, HIF1A, HLA-DMA, HOXB7, HTR2C, ID1, IFRD2, JADE2, KLF5, LAMB1, LAP3, LEF1, MAP7, MEOX2, MGAT2, MICAL2, MRAS, NR1D1, NR4A3, P3H4, PCSK1, PFKFB3, PFN1, PHF10, PIM1, PLXND1, PRDX4, PSME2, PTGS1, PTK7, QTRT1, QTRT2, RETREG1, RGS14, RNF128, RPS6KA2, RUNX3, SALL1, SATB2, SCD, SEC61A1, SIPA1, SLC25A12, SLC27A3, SNX5, SOAT1, SPG21, SPI1, SRI, SSX2IP, STARD13, STAT3, TBX2, TEAD4, TENT5A, TGFB2, TIAM1, TIMP3, TMEM43, TNC, TNFAIP3, TSPAN5, TYRO3, UBE2B, UXT, VDAC1, WEE1, YBX3, ZFP36L1, ZPR1

Column: 1471-2164-14-179-S11.xls-Sheet1-Unnamed_8
Genes (92): ABTB2, ACSL1, ADAMTS19, AK3, ALDH1A2, AQP7, ARHGAP6, ARHGAP8, ARRB2, ASCL1, ATRNL1, AUH, B4GALT6, BACH2, BAG1, BLNK, CA10, CAMK2N1, CDC14A, CEP78, CHST2, CIBAR1, CPEB4, CYP51A1, DLST, EIF4E, ENPP1, EPB41L3, EPB41L4B, ETFA, EXOSC7, FGF14, FGF9, GCSH, GPC3, GPD1L, GPRC5B, HEY1, HOXA7, IPO13, IQGAP2, KCTD6, KIT, LEF1, LYPD6, MRPL15, MRPL35, NDUFS1, PDP2, PDZRN4, PEBP1, PLAG1, PLCL2, PPM1A, PRKACB, PRPS2, PTCH1, RAF1, RARB, RIOX2, RRAGD, RTN4R, RTN4RL2, SCNN1A, SDHB, SEPHS2, SGCD, SIX1, SLC12A5, SLC25A12, SLC25A4, SLC25A5, SLC43A1, SLC49A4, SNCAIP, SPHK2, SREBF1, SUCLG2, SYNGR1, SYT6, SYT7, TBC1D9, TFAP2C, TLE4, TRIB1, TRIM7, UCHL1, UGT8, UNC119, UQCRH, ZDHHC23, ZNF524

Column: 1471-2164-14-179-S11.xls-Sheet1-Unnamed_9
Genes (237): ABCA1, ABTB2, ACSL1, ADAMTS19, AHCY, AK2, AK3, ALDH1A2, AMPD2, ANAPC10, ANGPT2, AP1S1, AQP7, ARF6, ARHGAP6, ARHGAP8, ARRB2, ASCL1, ATM, ATRNL1, AUH, B4GALT6, BACH1, BACH2, BAG1, BAX, BCAT1, BCL7C, BLNK, BOP1, CA10, CAMK2N1, CAST, CCDC6, CCNO, CD2, CDC14A, CDKN2C, CEBPA, CEP78, CHST1, CHST11, CHST2, CHST7, CIBAR1, CITED1, COMT, CPEB4, CRABP2, CRELD2, CSTB, CTSC, CXCL14, CYP51A1, DBI, DDB2, DDOST, DKC1, DLST, DNAJC1, DPP8, DPY19L1, EGR3, EIF4E, EMG1, EMP1, ENPP1, EPB41L3, EPB41L4A, EPB41L4B, EPHA2, EPS8, ERBIN, ETFA, ETHE1, ETV1, ETV4, EXOSC7, FABP5, FGF14, FGF9, FKBP10, FKBP11, FKBP5, FLI1, FLT3, FMO4, FMR1, FOXF2, GADD45B, GCSH, GJA1, GPC3, GPD1L, GPR65, GPRC5B, HEY1, HIF1A, HLA-DMA, HOXA7, HOXB7, HTR2C, ID1, IFRD2, IPO13, IQGAP2, JADE2, JPT1, KCTD6, KIT, KLF5, LAMB1, LAP3, LEF1, LGALS1, LYPD6, MAP7, MEOX2, MGAT2, MICAL2, MMP11, MRAS, MRPL15, MRPL35, MTSS1, NDUFS1, NR1D1, NR4A3, OSBPL10, P3H4, PCSK1, PDGFB, PDP2, PDZRN4, PEBP1, PFKFB3, PFN1, PHF10, PIK3R3, PIM1, PLAG1, PLCL2, PLXND1, PPM1A, PRDX4, PRKACB, PRPS2, PSME2, PTCH1, PTGS1, PTK7, QTRT1, QTRT2, RAD21, RAF1, RARB, RECQL4, RETREG1, RGS14, RIOX2, RNF125, RNF128, RPS6KA2, RRAGD, RRAS, RTN4R, RTN4RL2, RUNX3, SALL1, SATB2, SCD, SCNN1A, SDHB, SEC61A1, SEPHS2, SERPINE1, SGCD, SIPA1, SIX1, SLC12A5, SLC25A12, SLC25A4, SLC25A5, SLC27A3, SLC43A1, SLC49A4, SLCO3A1, SNCAIP, SNX5, SOAT1, SPG21, SPHK2, SPI1, SREBF1, SRI, SSX2IP, STARD13, STAT3, STXBP1, SUCLG2, SYNGR1, SYT6, SYT7, TBC1D9, TBX2, TEAD4, TENT5A, TFAP2C, TGFB2, TIAM1, TIMP3, TLE4, TMEM158, TMEM43, TNC, TNF, TNFAIP3, TNFRSF21, TRIB1, TRIM7, TSPAN5, TXN, TYRO3, UBE2B, UCHL1, UGT8, UNC119, UQCRH, UXT, VDAC1, WEE1, XYLT2, YBX3, ZDHHC23, ZFP36L1, ZNF524, ZPR1
